Paper: PMC9205630 (part 3 of 4)
Source: Rummagene, which extracts columns of genes from supplementary tables. Genes are given as human symbols even where the study used another organism, and not in the table's order.

Column: Table_4.xlsx-NK_diff-gene_name
Caption: Click here for additional data file
Genes (688): AAK1, ABHD17A, ABRACL, ACTB, ACTG1, AHNAK, AKAP13, AKAP9, ALOX5AP, AMD1, ANKRD11, ANP32B, ANP32E, ANXA1, APMAP, APOBEC3C, ARAP2, AREG, ARF4, ARF6, ARGLU1, ARHGAP30, ARHGAP9, ARHGDIA, ARHGDIB, ARID5A, ARID5B, ARL4C, ARL5B, ARL6IP1, ARL6IP5, ARPC2, ARPC3, ARPC5L, ARRDC3, ATF4, ATF7IP, ATG2A, ATM, ATP1A1, ATP1B3, ATP5MC2, ATP6V1F, ATRX, B2M, B3GNT7, BANF1, BCAS2, BCL2A1, BCLAF1, BDP1, BHLHE40, BIN2, BIRC3, BOD1L1, BPTF, BRD2, BRD7, BTF3, BTG1, BTG2, BZW1, C12orf57, C12orf75, C1orf21, C1orf56, C9orf78, CACYBP, CALM1, CALM2, CALR, CAP1, CAPZB, CARD16, CAST, CCDC186, CCL3, CCL3L1, CCL4, CCL4L2, CCL5, CCNI, CCNL1, CCT4, CD247, CD37, CD44, CD52, CD55, CD69, CD7, CD74, CD83, CD99, CDC42, CDC42SE1, CEBPB, CEBPD, CEMIP2, CEP78, CFL1, CHCHD2, CHD1, CHD4, CHMP1B, CIB1, CIRBP, CITED2, CKS2, CLIC1, CLIC3, CMC1, CNBP, CORO1A, COTL1, COX4I1, COX6A1, COX6C, COX7C, COX8A, COXFA4, CREM, CSRNP1, CST7, CTSW, CXCR4, CYBA, CYCS, CYLD, DAZAP2, DBI, DDIT3, DDIT4, DDX17, DDX18, DDX24, DDX39A, DDX39B, DDX3X, DDX3Y, DDX46, DDX5, DDX6, DEDD2, DEFA3, DEK, DNAJA1, DNAJB1, DNAJB6, DOK2, DUSP1, DYNC1H1, DYNLL1, EDF1, EEF1A1, EEF1B2, EEF1D, EEF2, EFHD2, EGR1, EIF1, EIF1AX, EIF3A, EIF3E, EIF3G, EIF4A3, EIF4B, EIF4G2, EIF5, EIF5A, ELF1, ELOB, ELOC, EMP3, EPB41, EPC1, ETS1, FAM107B, FAM177A1, FAM43A, FAU, FBL, FCGR3A, FGFBP2, FNBP1, FNBP4, FOS, FOSB, FOSL2, FTH1, FTL, FUS, FXYD5, FYB1, FYN, G0S2, GABARAP, GADD45B, GADD45G, GAPDH, GCC2, GIMAP7, GMFG, GNG5, GNLY, GNPTAB, GOLGA4, GOLGB1, GPATCH8, GPR183, GPR65, GPSM3, GPX4, GSTP1, GTF3C1, GZMB, GZMH, GZMK, GZMM, H1-10, H1-2, H1-4, H2AC25, H2AX, H2AZ1, H3-3A, H3-3B, H4C3, HAX1, HBA1, HBA2, HBB, HCST, HERPUD1, HEXIM1, HLA-A, HLA-B, HLA-C, HLA-DQB1, HLA-DRA, HLA-DRB1, HLA-E, HLA-F, HMGB1, HMGB2, HMGN2, HNRNPA1, HNRNPA2B1, HNRNPD, HNRNPDL, HNRNPF, HNRNPH1, HNRNPU, HOPX, HP1BP3, HSP90AA1, HSP90AB1, HSP90B1, HSPA1A, HSPA1B, HSPA5, HSPA6, HSPA8, HSPB1, HSPH1, ICAM1, ICAM3, ID2, IDI1, IDS, IER2, IER5, IFI16, IFI6, IFITM1, IFITM2, IFITM3, IFNG, IFNGR1, IK, IL2RB, IL32, INSIG1, INTS6, IQGAP1, IQGAP2, IRF1, IRF7, ISG15, ISG20, ITGA4, ITGAX, ITGB1, ITM2B, ITSN2, JAK1, JMJD1C, JMJD6, JPT1, JUN, JUNB, JUND, KAT6B, KHDRBS1, KIF5B, KLF10, KLF2, KLF3, KLF6, KLRB1, KLRD1, LAIR2, LDHA, LEPROTL1, LGALS1, LIMD2, LITAF, LMNA, LRRFIP1, LTB, LUC7L3, LY6E, LYAR, LYZ, MACF1, MAFF, MAP3K8, MARCKSL1, MATK, MBNL1, MBP, MCL1, MDM4, MIS18BP1, MORF4L1, MRPL18, MSN, MT-ATP6, MT-CO1, MT-CO2, MT-CO3, MT-ND1, MT-ND2, MT-ND3, MT-ND4, MT-ND4L, MT-ND5, MT2A, MTDH, MTPN, MYADM, MYBL1, MYL12A, MYL12B, MYL6, MYLIP, MYO1F, MYOM2, MZT2B, N4BP2L2, NACA, NAP1L1, NCOR1, NCOR2, NCR3, NDUFA12, NDUFA6, NDUFB2, NDUFS5, NEDD8, NFE2L2, NFKBIA, NINJ1, NIPBL, NKTR, NOP10, NOP53, NPM1, NR4A1, NR4A2, NSD3, NUCB2, NUCKS1, NUCLEOLIN, NXT1, OAZ1, OGA, OSER1, OST4, PAIP2, PAK2, PCBP1, PCM1, PCSK7, PDIA3, PF4, PFDN5, PFN1, PHF3, PIK3R1, PIM2, PIM3, PLEKHF1, PLIN2, PMAIP1, PNISR, PNN, PNRC1, POLR2L, POMP, PPBP, PPDPF, PPIA, PPIB, PPP1CA, PPP1CB, PPP1R10, PPP1R15A, PRDX5, PRF1, PRP4K, PRPF38B, PRR13, PRR7, PRRC2C, PSAP, PSIP1, PSMA2, PSMB9, PSME2, PTGDS, PTMA, PTP4A2, PTPRC, PYHIN1, RAB2A, RAB7A, RAC2, RACK1, RANBP1, RAP1B, RASGEF1B, RBM25, RBM3, RBM38, RBM39, RBX1, REL, RESF1, RGCC, RGS1, RGS16, RGS2, RHOA, RHOB, RHOH, RIPOR2, RNF125, RNF19A, RNF213, RNMT, ROCK1, RORA, RPL10, RPL10A, RPL11, RPL12, RPL13, RPL13A, RPL14, RPL15, RPL17, RPL18, RPL18A, RPL19, RPL21, RPL22, RPL23A, RPL24, RPL26, RPL27, RPL27A, RPL28, RPL29, RPL3, RPL30, RPL31, RPL32, RPL34, RPL35, RPL35A, RPL36, RPL36A, RPL36AL, RPL37, RPL37A, RPL38, RPL39, RPL4, RPL41, RPL6, RPL7, RPL7A, RPL8, RPL9, RPLP0, RPLP1, RPLP2, RPS10, RPS11, RPS12, RPS13, RPS14, RPS15, RPS15A, RPS16, RPS17, RPS18, RPS19, RPS2, RPS20, RPS21, RPS23, RPS24, RPS25, RPS26, RPS27, RPS27A, RPS27L, RPS28, RPS29, RPS3, RPS3A, RPS4X, RPS4Y1, RPS5, RPS6, RPS7, RPS8, RPS9, RPSA, RSRP1, RTF1, RUNX3, S100A10, S100A11, S100A4, S100A6, S100A8, S100A9, S1PR5, SAP18, SAR1A, SARAF, SAT1, SBDS, SCAF11, SCP2, SELENOK, SELL, SEPTIN6, SEPTIN7, SERBP1, SERPINB9, SERTAD1, SETX, SF1, SF3B1, SF3B2, SFPQ, SH3BGRL3, SLC25A3, SLC25A5, SLC25A6, SLC2A3, SLC38A1, SMC3, SMC4, SMCHD1, SNRPB, SNRPE, SNU13, SOCS1, SOD1, SON, SPON2, SRGN, SRP14, SRRM1, SRRM2, SRSF11, SRSF2, SRSF5, SRSF7, SS18L2, SSR4, STK4, STMN1, SUB1, SUMO1, SUMO2, SUPT4H1, SYNE1, SYNE2, SYTL2, SYTL3, TAF1D, TAGAP, TAGLN2, TAOK3, TAX1BP1, TBCB, TCF25, TCF7, TENT5C, TFDP2, THRAP3, TIMP1, TLE4, TLN1, TMA7, TMEM107, TMEM59, TMF1, TMSB10, TMSB4X, TNFAIP3, TNFRSF18, TNFRSF1B, TNFSF14, TNFSF9, TNRC6B, TOMM20, TOMM7, TPI1, TPM3, TPR, TPT1, TRA2A, TRA2B, TRMT112, TSC22D3, TSPO, TSPYL2, TUBA1A, TUBA1B, TUBA4A, TUBB, TUBB4B, TUT4, TXN, TXNIP, TYROBP, UBA52, UBB, UBC, UBE2D3, UBE2F, UBE2N, UBL5, UPP1, UQCR10, UQCRQ, UTRN, UXT, VAMP8, VIM, VPS13C, VPS29, VPS37B, WASF2, XBP1, XCL1, XCL2, YBX1, YPEL3, YTHDC1, YWHAQ, YWHAZ, YY1, ZC3H12A, ZEB2, ZFP36, ZFP36L1, ZFP36L2, ZNF292, ZNF331, ZNF644

Column: Table_4.xlsx-NK_T_diff-gene_name
Caption: Click here for additional data file
Genes (544): AAK1, ABHD17A, ACTB, ACTG1, ACTR2, AHNAK, AKAP13, AKAP9, ANKRD11, ANKRD12, ANKRD36C, ANXA1, ARAP2, AREG, ARF1, ARF4, ARGLU1, ARHGDIA, ARHGDIB, ARL4A, ARL4C, ARPC3, ASCL2, ASH1L, ATF7IP, ATM, ATP2B1, ATP5F1B, ATP5F1E, ATP5MG, ATRX, B2M, B4GALT1, BBX, BCL2A1, BCLAF1, BDP1, BHLHE40, BOD1L1, BPTF, BRD2, BSG, BTF3, BTG1, BTG2, C12orf75, C1orf21, C1orf56, CACYBP, CALM1, CALR, CAST, CCDC186, CCL3, CCL3L1, CCL4, CCL4L2, CCL5, CCNH, CCNI, CCNL1, CCSER2, CD247, CD3D, CD3E, CD3G, CD47, CD48, CD52, CD63, CD69, CD7, CD74, CDC42, CDC42SE1, CDV3, CEP78, CFL1, CHD1, CIRBP, CIRSR, CITED2, CKS2, CLEC2D, CLIC1, CMC1, COX4I1, COX6A1, COX6B1, COX7A2, COX7C, COXFA4, CREBRF, CREM, CST7, CUTA, CXCR4, CYBA, CYCS, CYTIP, DBI, DDIT3, DDIT4, DDX17, DDX24, DDX39B, DDX3X, DDX5, DEDD2, DHX36, DNAJA1, DNAJB1, DNTTIP2, DOK2, DRAP1, DSTN, DUSP1, DUSP2, DYNC1H1, DYNLL1, EEF1B2, EEF2, EFHD2, EIF1, EIF3A, EIF3E, EIF3F, EIF4B, EIF4G2, EIF5, ELF1, ELOC, ENC1, EPB41, EPC1, ETS1, FAM107B, FAM177A1, FAU, FCER1G, FCGR3A, FGFBP2, FNBP1, FNBP4, FOS, FOSB, FOSL2, FTH1, FTL, FUS, FXYD5, FYB1, FYN, G0S2, GABARAP, GADD45A, GADD45B, GAPDH, GCC2, GIMAP7, GNLY, GNPTAB, GOLGA4, GOLGB1, GPR65, GPSM3, GSTP1, GTF3C1, GZMA, GZMB, GZMH, GZMM, H1-10, H1-4, H4C3, HBA1, HBA2, HBB, HCST, HERPUD1, HLA-A, HLA-B, HLA-C, HLA-DPA1, HLA-DPB1, HLA-DRA, HLA-DRB1, HLA-E, HMGB1, HMGB2, HMGN3, HNRNPA0, HNRNPA1, HNRNPA2B1, HNRNPC, HNRNPD, HNRNPDL, HNRNPH1, HNRNPU, HP1BP3, HSH2D, HSP90AA1, HSP90B1, HSPA1A, HSPA1B, HSPA6, HSPA8, HSPB1, HSPE1, ID2, IDI1, IDS, IER2, IER3, IER5, IFI16, IFIT2, IFITM1, IFITM2, IFITM3, IFNG, IFRD1, IGFBP7, IL2RG, IL32, INSIG1, INTS6, IQGAP1, IRF1, ISG15, ITGB1, ITGB2, ITM2B, JAK1, JMJD6, JUN, JUNB, JUND, KDM6B, KLF2, KLF3, KLF6, KLRB1, KLRC2, KLRF1, KMT2E, KTN1, LDHA, LGALS1, LRRFIP1, LSM8, LST1, LTB, LY6E, LYZ, MACF1, MAFF, MANF, MBNL1, MBP, MCL1, MIS18BP1, MORF4L1, MT-ATP6, MT-CO1, MT-CO2, MT-CO3, MT-CYB, MT-ND1, MT-ND2, MT-ND3, MT-ND4, MT-ND4L, MT-ND5, MT2A, MTDH, MYADM, MYBL1, MYL12A, MYL12B, MYL6, MYLIP, MYO1F, MZT2B, N4BP2L2, NACA, NAP1L1, NDUFA13, NDUFB2, NDUFB7, NDUFS5, NFE2L2, NINJ1, NKG7, NKTR, NOP53, NPM1, NR4A1, NR4A2, NSD3, NUCLEOLIN, NXT1, OASL, OAZ1, PABPC1, PAXX, PCBP2, PCM1, PCSK7, PDE4D, PDIA3, PF4, PFDN5, PFN1, PHF3, PIK3R1, PIM2, PLEK, PLIN2, PMAIP1, PNISR, PNN, PNRC1, PPIA, PPP1CB, PPP1R10, PPP1R15A, PPP2R5C, PRDX5, PRP4K, PRR13, PRR7, PRRC2C, PSIP1, PSME1, PSME2, PTGDS, PTMA, PTP4A2, PTPRC, PYHIN1, RACK1, RAN, RASA2, RASGEF1B, RBM25, RBM3, RBM39, REL, RESF1, RGCC, RGS1, RGS2, RHOH, RNF19A, RNF213, RNMT, ROCK1, RORA, RPL10, RPL10A, RPL11, RPL12, RPL13, RPL13A, RPL15, RPL17, RPL18, RPL18A, RPL19, RPL21, RPL22, RPL23, RPL23A, RPL24, RPL26, RPL27, RPL27A, RPL28, RPL29, RPL3, RPL30, RPL31, RPL32, RPL34, RPL35A, RPL36, RPL36AL, RPL37, RPL37A, RPL38, RPL39, RPL4, RPL41, RPL5, RPL6, RPL7, RPL8, RPL9, RPLP0, RPLP1, RPLP2, RPS10, RPS11, RPS12, RPS13, RPS14, RPS15, RPS15A, RPS16, RPS17, RPS18, RPS19, RPS2, RPS20, RPS21, RPS23, RPS24, RPS25, RPS26, RPS27, RPS27A, RPS28, RPS3, RPS3A, RPS4X, RPS4Y1, RPS5, RPS6, RPS8, RPS9, RPSA, RSRC2, RUNX3, S100A11, S100A4, S100A6, S100A8, S100A9, S1PR4, SAMD9L, SAP18, SAT1, SBDS, SCAF11, SELENOK, SELL, SEM1, SEPTIN7, SERF2, SERP1, SERPINB9, SERTAD1, SET, SF1, SF3B1, SFPQ, SH2D2A, SH3BGRL3, SH3KBP1, SLC25A6, SLC2A3, SLC38A1, SLTM, SMCHD1, SNRPG, SON, SPON2, SQSTM1, SRGN, SRRM1, SRRM2, SRSF10, SRSF3, SRSF5, SRSF7, STK17A, SUB1, SUN2, SYNE1, SYNE2, SYTL3, TAF1D, TAF7, TAGAP, TAOK3, TAX1BP1, TCEA1, TENT5A, TERF2IP, TLE4, TLN1, TMA7, TMBIM6, TMF1, TMOD3, TMSB10, TMSB4X, TNFAIP3, TNFSF14, TNFSF9, TNRC6B, TOMM7, TPI1, TPM3, TPR, TPT1, TRA2B, TRMT112, TSC22D3, TSPO, TUBA1A, TUBA4A, TUBB, TUT4, TXN, TXNIP, TYROBP, UBA52, UBB, UBC, UBL5, UBXN4, UCP2, UQCRB, UTRN, UXT, VAMP2, VAMP8, VIM, VPS13C, WASF2, XBP1, XCL2, YBX1, YTHDC1, YWHAQ, YWHAZ, ZBTB38, ZC3H12A, ZEB2, ZFP36, ZFP36L2, ZNF292

Column: Table_4.xlsx-CD8_TCM_diff-gene_name
Caption: Click here for additional data file
Genes (1148): AAK1, ABHD5, ACAP1, ACIN1, ACTB, ACTG1, ADAR, ADI1, AHNAK, AHSA1, AIMP1, AKAP13, AKAP8L, AKAP9, AKNA, ALOX5AP, AMD1, ANKRD11, ANKRD12, ANKRD36B, ANKRD36C, ANKRD37, ANKRD44, ANP32B, ANXA1, ANXA2, ANXA5, APBB1IP, APMAP, APOBEC3G, APOL6, APRT, AQP3, ARAP2, AREG, ARF4, ARFGEF1, ARGLU1, ARHGAP15, ARHGAP30, ARHGDIA, ARHGDIB, ARHGEF1, ARID4A, ARID4B, ARID5A, ARID5B, ARIH1, ARL4C, ARL6IP1, ARPC1B, ARPC2, ARPC3, ARPC4, ARPC5, ARPC5L, ARRDC3, ASH1L, ASXL1, ATF4, ATF7IP, ATG2A, ATM, ATP2B1, ATP5F1A, ATP5F1B, ATP5F1C, ATP5F1D, ATP5F1E, ATP5MC3, ATP5ME, ATP5MF, ATP5MG, ATP5PF, ATP6V0B, ATRX, ATXN7L3B, AUP1, AZIN1, B2M, B4GALT1, BAX, BAZ1A, BAZ1B, BAZ2B, BBX, BCL11B, BCL2A1, BCL3, BCL7C, BCL9L, BCLAF1, BDP1, BHLHE40, BIN1, BIN2, BIRC3, BLOC1S2, BOD1L1, BPTF, BRAF, BRD2, BRD4, BRD7, BRK1, BRWD1, BSG, BST2, BTF3, BTG1, BTG2, BTG3, BZW1, C12orf57, C12orf75, C19orf53, C1GALT1, C1orf174, C1orf56, C9orf78, CACYBP, CALM1, CALM2, CALR, CAMK4, CAMLG, CAP1, CAPN2, CAPN7, CAPZA1, CAPZB, CARD16, CARHSP1, CASP1, CAST, CCDC186, CCDC28A, CCDC59, CCDC88C, CCDC91, CCL3, CCL3L1, CCL4, CCL4L2, CCL5, CCND3, CCNDBP1, CCNI, CCNL1, CCR7, CCSER2, CD160, CD2, CD247, CD28, CD37, CD3D, CD3E, CD3G, CD47, CD48, CD52, CD53, CD55, CD69, CD7, CD74, CD81, CD8A, CD8B, CD99, CDC42, CDC42SE1, CDC42SE2, CDC73, CDK11A, CDK12, CDK13, CDKN1A, CDKN1B, CDV3, CEBPB, CEBPZ, CEMIP2, CENPC, CEP57, CEP78, CEP85L, CFAP97, CFL1, CGGBP1, CHD1, CHD3, CHD4, CHD6, CHI3L2, CHMP1B, CHMP4A, CIAO2B, CIRBP, CITED2, CKS2, CLDND1, CLEC2B, CLEC2D, CLIC1, CLIC3, CLINT1, CLIP1, CLK1, CMC1, CMC2, CMTM6, CNBP, CNIH4, CNN2, CNOT6L, COMMD6, COPS2, COPS9, CORO1A, COTL1, COX4I1, COX6A1, COX6C, COX7A2, COX7B, COX8A, CREBRF, CREM, CRIP1, CSDE1, CSNK1A1, CSNK1G3, CSNK2B, CSRNP1, CST7, CSTB, CTCF, CTSS, CTSW, CWF19L2, CXCR4, CYCS, CYLD, CYRIB, DAZAP2, DBF4, DBI, DCAF5, DDB1, DDHD1, DDIT3, DDIT4, DDX17, DDX18, DDX21, DDX24, DDX39B, DDX3X, DDX3Y, DDX46, DDX5, DEDD2, DEFA3, DHRS7, DHX36, DHX9, DNAJA1, DNAJA4, DNAJB1, DNAJB9, DNAJC15, DNMT1, DOK2, DR1, DSTN, DUSP1, DUSP2, DUSP4, DUT, DYNC1H1, DYNLL1, DYNLL2, EAPP, EEF1A1, EEF1B2, EEF1D, EEF2, EFHD2, EGR1, EID1, EIF1, EIF2A, EIF2S3, EIF3A, EIF3E, EIF3F, EIF3H, EIF3K, EIF3L, EIF3M, EIF4A1, EIF4A2, EIF4B, EIF4G2, EIF4H, EIF5, EIF5A, ELF1, ELF2, ELOB, ELOC, EMB, EMP3, ENSA, EPB41, EPC1, EPM2AIP1, EPRS1, ERBIN, ERH, ERN1, ESCO1, ETS1, EVI2B, EVL, EZR, FABP5, FAM107B, FAM133B, FAM177A1, FAM204A, FAM53C, FAU, FBL, FBXW7, FCER1G, FCGR3A, FGFBP2, FIS1, FKBP11, FNBP1, FNBP4, FOS, FOSB, FOSL2, FOXN3, FOXP1, FRAT2, FTH1, FTL, FUS, FYB1, FYN, G3BP2, GABARAP, GABARAPL2, GADD45A, GADD45B, GADD45G, GAPDH, GBP5, GCC2, GGNBP2, GHITM, GIMAP7, GLG1, GLRX, GMFG, GNAI2, GNAS, GNG5, GNLY, GNPTAB, GOLGA4, GOLGB1, GPATCH8, GPBP1, GPR18, GPR183, GPR65, GPRIN3, GRB2, GSPT1, GSTK1, GSTP1, GTF2B, GTF2I, GTF3A, GTF3C1, GTF3C6, GUK1, GYPC, GZMA, GZMH, GZMK, GZMM, H1-10, H1-2, H1-4, H2AC20, H2AX, H2AZ1, H3-3A, H3-3B, H4C3, HADHA, HAVCR2, HBA1, HBA2, HBB, HBP1, HCST, HELZ, HERPUD1, HEXIM1, HIF1A, HINT1, HLA-A, HLA-B, HLA-C, HLA-DMA, HLA-DPB1, HLA-DQB1, HLA-DRA, HLA-DRB1, HLA-E, HLA-F, HMGB1, HMGB2, HMGN1, HNRNPA0, HNRNPA1, HNRNPA2B1, HNRNPA3, HNRNPC, HNRNPD, HNRNPDL, HNRNPM, HNRNPU, HNRNPUL1, HP1BP3, HPRT1, HSH2D, HSP90AA1, HSP90AB1, HSPA1A, HSPA1B, HSPA5, HSPA6, HSPA8, HSPA9, HSPB1, HSPD1, ICAM1, ICAM3, ICOS, ID2, ID3, IDS, IER2, IER3, IER5, IER5L, IFI16, IFI6, IFIT2, IFITM1, IFITM2, IFITM3, IFNG, IFNGR1, IFRD1, IGFBP7, IK, IKZF1, IL32, IL6ST, IL7R, ILF3, INTS6, IQGAP1, IQGAP2, IRF1, IRF7, ISG15, ISG20, ITGA4, ITGB1, ITGB2, ITM2A, ITSN2, JAK1, JARID2, JMJD1C, JMJD6, JMY, JPT1, JUN, JUNB, JUND, KAT6A, KAT6B, KDM2A, KDM6B, KHDRBS1, KIF21A, KIF2A, KIF5B, KLF13, KLF2, KLF3, KLF6, KLRB1, KLRC1, KLRC2, KLRD1, KLRG1, KMT2A, KMT2C, KMT2E, KTN1, LAIR2, LAPTM5, LAT, LBH, LCP1, LDHA, LDHB, LDLR, LGALS1, LGALS3, LIMD2, LIMS1, LITAF, LLPH, LMNA, LPP, LRRFIP1, LSM14A, LSM5, LSM7, LST1, LYST, LYZ, MACF1, MAF1, MAFF, MAL, MAN1A2, MAP1LC3B, MAP2K3, MAP3K2, MAP3K8, MAP4, MARCKSL1, MAT2B, MBNL1, MBP, MCL1, MDH1, MDM4, MEAF6, METRNL, METTL9, MFNG, MGAT4A, MIA3, MIB2, MIER1, MMP24OS, MORF4L1, MRPL10, MRPL18, MRPL22, MRPL9, MSL2, MT-ATP6, MT-CO1, MT-CO2, MT-CO3, MT-CYB, MT-ND1, MT-ND2, MT-ND3, MT-ND4, MT-ND4L, MT-ND5, MT2A, MTDH, MTERF4, MTFP1, MTPN, MYADM, MYBL1, MYC, MYCBP2, MYL12A, MYLIP, MYO1F, MYOM2, MZT2A, MZT2B, N4BP2L2, NACA, NAP1L1, NASP, NBPF19, NCOA7, NCOR1, NCOR2, NCR3, NDFIP1, NDUFA12, NDUFA6, NDUFB2, NDUFB4, NDUFB7, NDUFB8, NDUFS3, NDUFS5, NDUFS8, NDUFV2, NELL2, NFE2L2, NFKBIA, NFKBIZ, NIN, NIPBL, NKG7, NKTR, NOP53, NOP56, NOP58, NOSIP, NPM1, NR1D2, NR3C1, NR4A1, NR4A2, NSA2, NSD1, NSD3, NSMCE3, NUCB2, NUCKS1, NUCLEOLIN, NUFIP2, NXT1, ODF2L, OFD1, OGA, OSBPL8, OST4, OSTF1, P2RY10, P4HB, PA2G4, PABPC1, PAFAH1B1, PAG1, PAK2, PAPOLA, PARK7, PARP8, PASK, PBXIP1, PCF11, PCM1, PCMT1, PCNA, PCSK7, PDCD4, PDCD7, PDE3B, PDE4D, PDIA3, PER1, PF4, PFDN5, PFN1, PHB2, PHF3, PHIP, PIK3C2A, PIK3R1, PIM1, PIM2, PIM3, PKM, PKN2, PLAAT4, PLAC8, PLEK, PMAIP1, PNISR, PNN, PNPLA8, PNRC1, POLR1D, POLR1F, POLR2A, POLR2B, POMP, PPDPF, PPIA, PPIB, PPP1CB, PPP1R10, PPP1R12A, PPP1R15A, PPP1R18, PPP1R2, PPP2R5C, PPP4R3A, PRDM2, PRDX6, PRELID1, PRF1, PRKCA, PRMT9, PRP4K, PRPF38B, PRPF40A, PRR13, PRR7, PRRC2B, PRRC2C, PSIP1, PSMA2, PSMA4, PSMA5, PSMB8, PSMB9, PSMD8, PSME1, PSME2, PTBP1, PTGDS, PTGER4, PTP4A1, PTP4A2, PTPN7, PTPRA, PTPRC, PUF60, PYHIN1, RAB11FIP1, RAB21, RABAC1, RABIF, RAC2, RACK1, RAD21, RAN, RANBP2, RAP1A, RASA2, RB1CC1, RBBP6, RBCK1, RBIS, RBM25, RBM38, RBM39, RBM6, RBMX, RBX1, RCAN3, REL, RESF1, REST, REX1BD, RFC1, RGCC, RGS1, RGS10, RGS16, RGS2, RHOB, RHOF, RHOG, RHOH, RICTOR, RIF1, RIPOR2, RLF, RNASET2, RNF125, RNF138, RNF166, RNF167, RNF19A, RNF213, RNF7, RNMT, RORA, RPL10, RPL10A, RPL11, RPL12, RPL13, RPL13A, RPL14, RPL15, RPL17, RPL18, RPL18A, RPL19, RPL21, RPL22, RPL22L1, RPL23, RPL23A, RPL24, RPL26, RPL27, RPL27A, RPL28, RPL29, RPL3, RPL30, RPL31, RPL32, RPL34, RPL35, RPL35A, RPL36, RPL36A, RPL36AL, RPL37, RPL37A, RPL38, RPL39, RPL4, RPL41, RPL5, RPL6, RPL7, RPL7A, RPL8, RPL9, RPLP0, RPLP1, RPLP2, RPS10, RPS11, RPS12, RPS13, RPS14, RPS15, RPS15A, RPS16, RPS17, RPS18, RPS19, RPS2, RPS20, RPS21, RPS23, RPS24, RPS25, RPS26, RPS27, RPS27A, RPS28, RPS29, RPS3, RPS3A, RPS4X, RPS4Y1, RPS5, RPS6, RPS7, RPS8, RPS9, RPSA, RSBN1, RSF1, RSL1D1, RSRC2, RSRP1, RUNX3, RWDD1, S100A10, S100A11, S100A4, S100A6, S100A8, S100A9, S1PR4, S1PR5, SAMHD1, SAP18, SAR1A, SARAF, SAT1, SATB1, SBDS, SBNO1, SCAF11, SDCBP, SEC11A, SEC62, SELL, SEM1, SEPTIN6, SEPTIN7, SEPTIN9, SERBP1, SERF2, SERP1, SERPINB9, SERTAD1, SET, SETD2, SETX, SF1, SF3B1, SF3B5, SF3B6, SFPQ, SFSWAP, SFT2D1, SH2D2A, SH3BGRL3, SH3KBP1, SKP1, SLBP, SLC15A4, SLC25A36, SLC25A5, SLC25A6, SLC2A3, SLC38A1, SLC3A2, SLC4A7, SLFN5, SLTM, SLU7, SMAP2, SMARCA2, SMARCA5, SMARCC2, SMC3, SMC5, SMCHD1, SMDT1, SMG1, SNRK, SNRNP200, SNRNP40, SNRNP70, SNRPB, SNRPC, SNRPD2, SNRPG, SNU13, SOCS1, SOCS3, SOD1, SON, SORL1, SP100, SPAG9, SPCS1, SPG7, SPON2, SPTBN1, SPTY2D1, SQSTM1, SRGN, SRP14, SRP72, SRRM1, SRRM2, SRSF10, SRSF11, SRSF2, SRSF3, SRSF5, SRSF7, SS18L2, SSR2, SSR4, ST13, STAT3, STIM2, STK17A, STK17B, STK4, STMN1, STOM, STT3B, SUB1, SUMO1, SUN2, SUPT4H1, SURF4, SUZ12, SYAP1, SYNE1, SYNE2, SYNRG, SYTL2, SYTL3, TAF1D, TAF7, TAGAP, TAGLN2, TALDO1, TAOK3, TAP1, TAX1BP1, TBC1D15, TBCB, TBL1XR1, TCEA1, TCF25, TCF7, TENT5A, TERF2IP, TGFB1, TGOLN2, THRAP3, THUMPD1, TIGIT, TLE4, TLE5, TLN1, TMA7, TMBIM6, TMEM123, TMEM258, TMEM59, TMF1, TMOD3, TMSB10, TMSB4X, TNFAIP3, TNFSF14, TNFSF9, TNRC6B, TOMM20, TOMM7, TOX4, TPI1, TPM3, TPR, TPT1, TRA2B, TRAM1, TRAPPC1, TRIM8, TRIR, TRMT112, TSC22D2, TSC22D3, TSHZ2, TSPO, TSPYL2, TTC3, TTC39C, TUBA1A, TUBA1B, TUBA4A, TUBB, TUBGCP2, TUT4, TXN, TXNIP, TXNL1, TYROBP, U2SURP, UAP1, UBA52, UBB, UBC, UBE2B, UBE2D3, UBE2H, UBE2L6, UBE2S, UBE3A, UBN1, UBXN4, UCP2, UFM1, UPP1, UQCR10, UQCR11, UQCRB, UQCRC2, UQCRH, UQCRQ, URI1, USP1, USP10, USP15, USP16, USP3, USP36, UTRN, UTS2, UXT, VAMP8, VAPA, VIM, VPS13C, VPS29, WAPL, WASF2, WASHC2C, WBP11, WDR83OS, WHAMM, WNK1, XCL2, XRN1, XRN2, YBX1, YBX3, YME1L1, YPEL3, YPEL5, YTHDC1, YWHAB, YWHAQ, YWHAZ, YY1, ZBTB1, ZBTB10, ZBTB38, ZBTB7A, ZC3H12A, ZC3HAV1, ZCCHC10, ZEB2, ZFP36, ZFP36L1, ZFP36L2, ZMYM2, ZNF292, ZNF331, ZNF33A, ZNF644, ZNF800

Column: Table_4.xlsx-CD4_TEM_diff-gene_name
Caption: Click here for additional data file
Genes (708): AAK1, ACTB, ACTG1, ACTR3, ADD3, AHNAK, AKAP13, AKAP9, ALOX5AP, AMD1, ANKRD11, ANKRD44, ANP32B, ANP32E, ANXA1, ANXA2, ANXA6, AQP3, AREG, ARGLU1, ARHGDIA, ARHGDIB, ARID4B, ARID5B, ARL4C, ARL6IP4, ARL6IP5, ARPC1B, ARPC2, ARPC3, ARPC5, ARRDC2, ASH1L, ATF7IP, ATG2A, ATP1B3, ATP2B1, ATP5F1B, ATP5F1C, ATP5F1E, ATP5IF1, ATP5MC2, ATP5ME, ATP5MF, ATP5MG, ATP5PD, ATRX, B2M, BBLN, BCL11B, BCLAF1, BDP1, BHLHE40, BIN2, BIRC3, BOD1L1, BPTF, BRD2, BTG1, BTG2, BZW1, C12orf57, C19orf53, C1orf56, CALM1, CALM2, CAMK4, CAP1, CAPZA1, CAPZB, CARD16, CAST, CCDC167, CCDC186, CCL3, CCL3L1, CCL4, CCL5, CCNDBP1, CCNI, CCNL1, CCR6, CCR7, CD27, CD3D, CD3E, CD3G, CD44, CD47, CD48, CD52, CD69, CD74, CD99, CDC42, CDC42SE1, CDK13, CEBPB, CENPC, CFL1, CHCHD2, CHD1, CHD2, CHD3, CHD4, CHMP1B, CIRBP, CIRSR, CITED2, CKS2, CLDND1, CLEC2D, CLIC1, CLINT1, CLK1, CMC1, CMTM6, COMMD6, CORO1A, CORO1B, COTL1, COX4I1, COX6B1, COX6C, COX7C, CREM, CRIP1, CWF19L2, CXCL8, CXCR4, CYCS, CYLD, CYTIP, DAD1, DAZAP2, DBI, DDIT4, DDX17, DDX18, DDX21, DDX24, DDX39B, DDX3X, DDX3Y, DDX46, DDX5, DGUOK, DHX36, DNAJA1, DNAJB1, DRAP1, DUSP1, DUSP10, DUSP2, DYNC1H1, DYNLL1, EDF1, EEF1A1, EEF1B2, EEF1D, EEF1G, EEF2, EIF1, EIF3A, EIF3D, EIF3E, EIF3F, EIF3G, EIF3H, EIF3K, EIF4A1, EIF4A2, EIF4A3, EIF4B, EIF4G2, EIF4H, EIF5, EIF5A, ELF1, ELOB, EMB, EMP3, EPB41, EPC1, ERP29, ETS1, EVI2B, EZR, FAM107B, FAM133B, FAU, FKBP1A, FNBP1, FNBP4, FOS, FOSB, FOSL2, FOXP1, FTH1, FTL, FUS, FXYD5, FYB1, G0S2, G3BP2, GABARAP, GADD45A, GADD45B, GADD45G, GAPDH, GBP2, GCC2, GIMAP7, GLRX, GMFG, GNAS, GNLY, GOLGA4, GOLGB1, GPBP1, GPR171, GPR183, GPR65, GPRIN3, GSPT1, GSTK1, GTF3A, GTF3C6, GUK1, GYPC, GZMA, GZMH, GZMK, H1-10, H1-2, H1-4, H2AC25, H2AC6, H2AZ1, H2AZ2, H3-3A, H3-3B, H4C3, HADHA, HBA1, HBA2, HBB, HCST, HERPUD1, HEXIM1, HINT1, HLA-A, HLA-B, HLA-C, HLA-DRA, HLA-DRB1, HLA-E, HLA-F, HMGB1, HMGB2, HMGN1, HMGN2, HNRNPA0, HNRNPA2B1, HNRNPC, HNRNPD, HNRNPF, HNRNPH1, HNRNPU, HOPX, HP1BP3, HSP90AA1, HSP90AB1, HSP90B1, HSPA1A, HSPA1B, HSPA6, HSPA8, HSPB1, HSPD1, HSPE1, ICAM3, ID2, ID3, IDS, IER2, IER3, IER5, IFI16, IFI6, IFITM1, IFITM2, IFITM3, IFRD1, IK, IL23A, IL2RG, IL32, IL7R, ILF3, INTS6, IQGAP1, IQGAP2, IRF1, ISG20, ITGA4, ITGB1, ITGB2, ITM2A, ITSN2, JAK1, JMJD1C, JUN, JUNB, JUND, KHDRBS1, KIF2A, KLF2, KLF3, KLF6, KLRB1, KMT2A, KMT2E, LAMTOR4, LAMTOR5, LAPTM4A, LAPTM5, LBH, LBR, LCK, LCP1, LDHA, LDHB, LEPROTL1, LGALS1, LGALS3, LIMD2, LMNA, LRRFIP1, LSP1, LST1, LTB, LYAR, LYZ, MACF1, MANF, MARCKSL1, MBNL1, MBP, MCL1, MDFIC, MDM4, MGAT4A, MICOS10, MIDN, MIER1, MORF4L1, MT-ATP6, MT-CO1, MT-CO2, MT-CO3, MT-CYB, MT-ND1, MT-ND2, MT-ND3, MT-ND4, MT-ND4L, MT-ND5, MT2A, MTDH, MYADM, MYC, MYCBP2, MYH9, MYL12A, MYL12B, MYL6, MYLIP, MZT2B, N4BP2L2, NACA, NAP1L1, NCOA7, NCOR2, NDUFA1, NDUFA12, NDUFB4, NDUFB8, NDUFB9, NDUFV2, NEMF, NFE2L2, NFKBIA, NINJ1, NIPBL, NKG7, NKTR, NOP53, NOSIP, NPM1, NSA2, NSD3, NSMCE3, NUCKS1, NUCLEOLIN, NUFIP2, NXT1, OAZ1, OGA, OSBPL8, PABPC1, PAK2, PCM1, PCSK7, PDE4B, PDE4D, PEBP1, PF4, PFDN5, PFN1, PHF3, PIK3R1, PIM2, PIM3, PLAC8, PLP2, PMAIP1, PNISR, PNN, PNRC1, POLR1D, POLR1F, POMP, PPDPF, PPIA, PPIB, PPIG, PPM1G, PPP1CA, PPP1CB, PPP1R10, PPP1R15A, PPP1R2, PPP2R5C, PRDX1, PRKCA, PRP4K, PRPF40A, PRR13, PRR7, PRRC2C, PSIP1, PSMA2, PSMA4, PSMA5, PSMB3, PSME1, PSME2, PTGER4, PTMA, PTP4A2, PTPRC, RAC2, RACK1, RAN, RANBP1, RBM25, RBM3, RBM39, RBX1, RCAN3, REL, RESF1, RGCC, RGS1, RGS10, RGS16, RGS2, RHOG, RHOH, RICTOR, RIPOR2, RNF19A, RNF213, RNF7, RNMT, RORA, RPL10, RPL10A, RPL11, RPL12, RPL13, RPL13A, RPL14, RPL15, RPL17, RPL18, RPL18A, RPL19, RPL21, RPL22, RPL23, RPL23A, RPL24, RPL26, RPL27, RPL27A, RPL28, RPL29, RPL3, RPL30, RPL31, RPL32, RPL34, RPL35, RPL35A, RPL36, RPL36A, RPL36AL, RPL37, RPL37A, RPL38, RPL39, RPL4, RPL41, RPL5, RPL6, RPL7, RPL7A, RPL8, RPL9, RPLP0, RPLP1, RPLP2, RPS10, RPS11, RPS12, RPS13, RPS14, RPS15, RPS15A, RPS16, RPS17, RPS18, RPS19, RPS2, RPS20, RPS21, RPS23, RPS24, RPS25, RPS26, RPS27, RPS27A, RPS27L, RPS28, RPS29, RPS3, RPS3A, RPS4X, RPS4Y1, RPS5, RPS6, RPS7, RPS8, RPS9, RPSA, RSF1, RSL1D1, RSRC2, RSRP1, RUNX3, S100A10, S100A11, S100A4, S100A6, S100A8, S100A9, S1PR4, SAMHD1, SAMSN1, SAT1, SBDS, SCAF11, SEC61G, SELENOK, SELL, SEPTIN6, SEPTIN7, SERF2, SERTAD1, SETD2, SF1, SF3B1, SFPQ, SH3BGRL3, SKAP1, SLC25A3, SLC25A5, SLC2A3, SLC38A1, SLFN5, SMARCA2, SMCHD1, SMDT1, SNRPD2, SNU13, SOCS1, SOCS3, SOD2, SON, SPCS2, SPOCK2, SPTBN1, SRGN, SRP14, SRRM1, SRRM2, SRSF10, SRSF2, SRSF3, SRSF5, SRSF7, SSR2, SSR4, STAT1, STAT3, STK4, STMN1, SUB1, SYF2, SYNE2, TAF1D, TAGLN2, TAX1BP1, TBCA, TCEA1, TCF25, TCF7, TENT5C, TIMP1, TLE4, TLE5, TLN1, TMA7, TMBIM6, TMEM258, TMEM59, TMSB10, TMSB4X, TNF, TNFAIP3, TNFRSF4, TOB1, TOMM20, TOMM7, TPI1, TPM3, TPM4, TPR, TPT1, TRA2A, TRA2B, TRMT112, TSC22D3, TSHZ2, TSPYL2, TTC3, TUBA1A, TUBA1B, TUT4, TXN, TXNIP, UBA52, UBB, UBC, UBE2D3, UBE2S, UBL5, UBXN4, UCP2, UFC1, UPP1, UQCRB, USP15, USP34, UTRN, UXT, VAMP8, VAPA, VIM, VPS13C, WASF2, WBP11, WSB1, XBP1, YBX1, YME1L1, YPEL5, YTHDC1, YWHAB, YWHAZ, ZFP36, ZFP36L2, ZNF292, ZNF331, ZNF644, ZNF800

Column: Table_4.xlsx-CD8_TEM1_diff-gene_name
Caption: Click here for additional data file
Genes (527): AAK1, ACAP1, ACTB, AHNAK, AKAP13, AKAP9, ANKRD11, ANKRD12, ANKRD44, ANP32B, ANXA1, ANXA2, APOBEC3C, ARAP2, ARGLU1, ARHGDIA, ARHGDIB, ARID4B, ARID5B, ARL4A, ARL4C, ARPC1B, ARPC3, ASH1L, ATF7IP, ATG2A, ATM, ATP2B1, ATP5F1B, ATP5F1E, ATP5MG, ATP6V1G1, ATRX, B2M, BAZ1B, BBX, BCLAF1, BDP1, BHLHE40, BIRC3, BPTF, BTF3, BTG1, BTG2, C12orf75, C1orf56, CACYBP, CALM1, CALR, CAP1, CAPZB, CAST, CCDC186, CCDC88C, CCL3, CCL4, CCL4L2, CCL5, CCNI, CCNL1, CCSER2, CD247, CD37, CD3D, CD3E, CD3G, CD48, CD52, CD69, CD7, CD74, CD8A, CD8B, CDC42, CDC42SE1, CDK12, CDK13, CEMIP2, CENPC, CEP78, CHCHD2, CHD1, CHMP1B, CIRBP, CITED2, CKS2, CLEC2D, CLIC1, CLK1, CMC1, CNBP, COMMD6, CORO1A, COTL1, CREM, CRIP1, CST7, CXCR4, CYBA, CYLD, DDIT3, DDIT4, DDX21, DDX24, DDX39B, DDX3X, DEDD2, DEFA3, DNAJB6, DNTTIP2, DOK2, DUSP1, DUSP2, DYNC1H1, DYNLL1, EEF1A1, EEF1B2, EEF1D, EEF2, EFHD2, EIF1, EIF3A, EIF3E, EIF3F, EIF3K, EIF4A2, EIF4B, EIF5, ELF1, EMB, EML4, EMP3, EPB41, EPC1, ETS1, EVL, FAM133B, FAM177A1, FAU, FCER1G, FCGR3A, FGFBP2, FLNA, FNBP1, FNBP4, FNIP1, FOS, FOSB, FTH1, FTL, FUS, FXYD5, FYB1, FYN, G0S2, G3BP2, GABARAP, GADD45B, GAPDH, GCC2, GIMAP7, GNLY, GNPTAB, GOLGA4, GOLGB1, GPBP1, GPR65, GSTP1, GZMA, GZMB, GZMH, GZMM, H1-10, H3-3A, H3-3B, H4C3, HBA1, HBA2, HBB, HCST, HERPUD1, HEXIM1, HINT1, HLA-A, HLA-B, HLA-DRA, HLA-DRB1, HLA-E, HMGB1, HMGN2, HNRNPD, HNRNPH1, HNRNPU, HOPX, HP1BP3, HSP90AA1, HSP90AB1, HSP90B1, HSPA1A, HSPA1B, HSPA5, HSPA6, HSPA8, HSPB1, ID2, IDI1, IDS, IER2, IFITM1, IFNG, IL2RG, IL32, IL7R, INTS6, IQGAP1, IQGAP2, IRF1, ITGA4, ITGB1, ITGB2, ITM2B, JAK1, JMJD6, JUN, JUNB, JUND, KIF5B, KLF2, KLF3, KLF6, KLRB1, KLRG1, KMT2E, LAPTM5, LAT, LCK, LDHA, LDHB, LGALS1, LMNA, LSP1, LTB, LY6E, LYAR, LYZ, MACF1, MAFF, MARCKSL1, MBNL1, MBP, MCL1, MGAT4A, MICOS10, MIS18BP1, MORF4L1, MT-ATP6, MT-CO1, MT-CO2, MT-CO3, MT-CYB, MT-ND1, MT-ND2, MT-ND3, MT-ND4L, MT-ND5, MT2A, MTDH, MTFP1, MYADM, MYBL1, MYL12A, MYL12B, MYL6, MYLIP, MYO1F, MZT2B, N4BP2L2, NACA, NAP1L1, NCOR2, NDUFS5, NFE2L2, NFKBIA, NIPBL, NKG7, NKTR, NOP53, NPM1, NR4A1, NSA2, NSD3, NUCKS1, NUCLEOLIN, PAK2, PCM1, PCSK7, PDE4D, PFDN5, PFN1, PHF3, PIK3R1, PKN2, PLAAT4, PLAC8, PMAIP1, PNISR, PNN, PNRC1, POLR1F, PPBP, PPDPF, PPIA, PPIG, PPP1R10, PPP1R15A, PPP2R5C, PRP4K, PRPF38B, PRPF40A, PRRC2C, PSIP1, PSMB8, PSMB9, PSME1, PSME2, PTGER4, PTMA, PTP4A2, PTPN7, PTPRC, RAC2, RACK1, RBM25, RBM3, RBM39, RBX1, REL, RESF1, RGCC, RGS1, RGS2, RIPOR2, RNF19A, RNF213, RNMT, RORA, RPL10, RPL10A, RPL11, RPL12, RPL13, RPL13A, RPL14, RPL15, RPL17, RPL18, RPL18A, RPL19, RPL21, RPL22, RPL23, RPL26, RPL27, RPL27A, RPL28, RPL29, RPL3, RPL30, RPL31, RPL32, RPL34, RPL35A, RPL36, RPL36AL, RPL37, RPL37A, RPL38, RPL39, RPL4, RPL41, RPL5, RPL6, RPL7, RPL7A, RPL9, RPLP0, RPLP1, RPLP2, RPS10, RPS11, RPS12, RPS13, RPS14, RPS15, RPS15A, RPS16, RPS17, RPS18, RPS19, RPS2, RPS20, RPS21, RPS23, RPS24, RPS25, RPS26, RPS27, RPS27A, RPS27L, RPS28, RPS29, RPS3, RPS3A, RPS4X, RPS4Y1, RPS5, RPS6, RPS7, RPS8, RPS9, RPSA, RSRC2, RSRP1, RUNX3, S100A10, S100A11, S100A4, S100A6, S100A8, S100A9, S1PR4, SAMSN1, SARAF, SAT1, SBDS, SCAF11, SEM1, SEPTIN7, SERF2, SET, SF3B1, SF3B2, SFPQ, SH3BGRL3, SKP1, SLC25A6, SLC2A3, SLC38A1, SMCHD1, SNRPB2, SNRPD2, SNRPG, SON, SRRM2, SRSF10, SRSF5, SRSF7, SS18L2, SSR4, STK4, STMN1, SUB1, SUMO1, SYF2, SYNE1, SYNE2, SYTL3, TAF1D, TAF7, TAGAP, TAX1BP1, TCEA1, TCF25, THRAP3, TIMP1, TLE4, TLN1, TMA7, TMBIM6, TMSB10, TMSB4X, TNFAIP3, TNFSF9, TNRC6B, TOMM20, TOMM7, TPM3, TPR, TPT1, TRMT112, TSC22D3, TSPO, TTC3, TUBA1A, TUBB4B, TUT4, TXN, TXNIP, UBA52, UBB, UBC, UBL5, UBXN1, UQCR11, UQCRB, UQCRQ, USP15, UTRN, VIM, WASF2, XBP1, XCL2, YBX1, YBX3, YPEL5, YWHAZ, YY1, ZBTB38, ZC3H12A, ZC3HAV1, ZEB2, ZFP36, ZFP36L1, ZFP36L2, ZNF292, ZNF644, ZNF683
